Paper: PMC10168239
Source: Rummagene, which extracts columns of genes from supplementary tables. Genes are given as human symbols even where the study used another organism, and not in the table's order.

Column: media-2.xlsx-S17-Hugo_Symbol
Caption: compared the gene expression data of the resulting 234 ecDNA(+) and 636 ecDNA(−) samples (**Table S1**)
Genes (18): ABCA8, BRAF, C7, CEP290, CIC, DEPDC5, ESRP1, LRRIQ1, MAGEB1, PCDHA12, PTEN, SCNN1D, TG, THOC2, TP53, TRIP12, ZIC1, ZNF513
